Source: Rummagene, which extracts columns of genes from supplementary tables. Genes are given as human symbols even where the study used another organism, and not in the table's order.

Genes (21): AEN, CCNA2, CCNG1, CDKN1A, CKAP2, DDB2, FDXR, GADD45A, GBP2, GDF15, GLUL, KIT, MDM2, PCNA, PHLDA3, PHPT1, POU2AF1, PSRC1, VSIG4, WNT3, XPC
Column: MCO2-6-e70478.nxml-TABLE_1-Gene

Paper: PMC12640621
